Paper: PMC9885131 (part 1 of 3)
Source: Rummagene, which extracts columns of genes from supplementary tables. Genes are given as human symbols even where the study used another organism, and not in the table's order.

Column: Table1.XLSX-Sheet6-Unnamed_1
Caption: Click here for additional data file
Genes (100): PNPO OXSM ELOVL6 BCAT2 GLYCTK PLPP1 PLA2G10 AKR1C1 GAPDH ALDH1A1 DBH LIAS CAD NEU1 GGT7 GOT1 KL GFPT1 ALDH1L1 HAL ACOD1 OTC ACACA SDS AKR1A1 CYP17A1 GGCX CDO1 PTGS1 PAPSS1 MTHFR ALAD MT-ND1 GPD1L ACAT2 GAMT CKMT1A CYP1A2 CYP1A1 MPI ABCA1 NADSYN1 CYP39A1 GALM B3GALT1 CYP11B2 PAH AMD1 NFS1 IDO1 ABCD1 ARG1 PANK4 UGDH ALDOA MGAM CBS ACLY ALAS2 TBXAS1 SPTLC1 AADAT DDC GADL1 SHMT1 CRLS1 TAT PIK3C3 AHCY GBE1 POMT1 PIGA CTH NUDT9 HYAL2 GLUD1 GALNT5 CHIA CYP11A1 FDFT1 RFK CYP2C9 ABCA4 QPRT AASS MDH1 XYLT2 AGL HK3 GLS2 ACSS1 ANXA1 SIRT1 GCH1 AACS BST1 ADSL HPRT1 MTR DOLK

Column: Table1.XLSX-Sheet6-Unnamed_2
Caption: Click here for additional data file
Genes (95): HSD17B12 HK1 NTPCR B3GNT5 ALDOB CYP11A1 ALPL ADH1A ALDH1A2 NEU3 COQ2 ADSS2 CYP2D6 ASS1 SDSL GUSB PIGH MTM1 GCK DHODH PGS1 MDH2 CMPK1 GPD1 IMPDH1 CDO1 ABCD2 MGAM2 AMT MTR NAT2 ALDH2 GLUD2 HYAL1 CARM1 MKNK1 MT-ND2 CTH FLAD1 SQLE PLA2G2D CBS ACO1 AGPS LIPT2 ACMSD GOT2 PMM2 CHIT1 PAPSS2 GAD1 GGT6 DDC SIRT2 ALAS1 CKMT1B BCAT1 CYP51A1 SHMT2 CALM1 GNPNAT1 GALK1 ALDH7A1 CD38 NAPRT TDO2 NMNAT1 VKORC1 SPTLC2 ACAT1 GALNTL6 CYP11B1 AKR1C2 PANK1 XYLT1 ACSS2 ADPRM POMT2 HLCS DPAGT1 LRAT ARG2 AKR1B1 QDPR GATM AZIN1 PTGS2 CYP17A1 PDXK CYP2C9 GOT1 ACACB AMD1 UGT2A1 UROC1

Column: Table1.XLSX-Sheet6-Unnamed_3
Caption: Click here for additional data file
Genes (102): NEU4 B3GALT2 ACAT2 BLVRB MT-ND3 PTPMT1 HADH MTMR1 CS CMPK2 ALPI GALT BPNT1 AFMID GLUD1 HMGCS1 CYP11B1 PMM1 AMDHD1 AOC3 CSAD SPAM1 QDPR PANK3 ALAS2 PNP BTD PDXP OAZ1 EARS2 B4GALT7 SCLY CYCS PLPP3 HACD2 SLC18A2 PTGIS MTRR UGT2A1 OPN1LW ACSS3 CKM CYP11B2 GALNT17 GOT2 CYP3A4 GGT1 ALG5 ACLY GPD2 ACAA2 GPI UGT2A3 AKR1C3 STS TPK1 NMNAT2 SPTLC3 UMPS BCAT2 MCAT AADAT GSK3A ADSS1 PLA2G4A LSS CYP19A1 NUDT5 IDO2 BHMT ALDH1A3 PLA2G2E FDX1 ADH1B HK2 DHFR ACAT1 COMT IL4I1 POMGNT1 CALM2 DHCR24 TAT GAD2 ASL NAT1 LIPT1 HEXA HSD3B7 ADH1A ALDOC COQ3 AGXT GAA IMPDH2 PNMT ACO2 SIRT3 PIGC GLUL ALDH3A2 APLF

Column: Table1.XLSX-Sheet6-Unnamed_4
Caption: Click here for additional data file
Genes (102): SIRT4 ALG13 HEXB PTGS1 CYP17A1 DOT1L DERA MT-ND4 SULT2B1 NME4 CMPK1 BCAT1 OAZ2 CTH CES1 CYP1B1 QDPR FASN CYP2A6 OGA CARM1 GALNT11 ACO2 GOT2 UGT2A3 PIGQ FTCD PLA2G3 BPNT2 SLC18A2 CTPS1 ALDH1B1 ADH1B GRHPR AKR1C4 CSAD CYP21A2 CBR1 AFMID AHCY BDH1 GANC ACAT2 UGT2B17 HADHA PLPP2 B4GALT1 PHOSPHO2 TH CHFR ACAD9 NEU2 TAMM41 KYAT3 OGDHL GALE FDX1 AOC2 CNDP1 IL4I1 PANK2 CALM3 DDO FMO1 GMPPB THTPA BHMT NMRK1 HMGCS2 B3GALT5 FDXR BCKDHA NMNAT3 HKDC1 PGM1 ASS1 GPD1 MTMR2 ARG2 OPN1MW TYR CPS1 CYP51A1 CPOX HACD1 GSK3B AK1 ADH1C GPAM GGT5 CS B3GALT6 DLD CH25H GMPS HYAL4 COQ6 EPRS1 DHCR7 KDSR ALPP CKMT1A

Column: Table1.XLSX-Sheet6-Unnamed_5
Caption: Click here for additional data file
Genes (95): GSTA5 CERS2 G6PC1 AK2 MT-ND4L OAZ3 DMGDH FECH PRXL2B HPD PGM2 OGDH FDXR COQ5 CYP7B1 OXSM CMPK2 GMPPA B4GALT2 ACOT12 GYG1 ACO1 PIGP ALDH7A1 HDC SLC18A2 ADH4 MTMR3 FBP1 ALG14 HACD4 PPCS OPN1SW DLAT GLB1 HYAL3 BHMT2 CYP21A2 GGCT NMRK2 HMGCR SUOX GLYCTK HSD17B2 PAH GPD2 B3GAT3 PTGS2 AKR1D1 MCAT KYAT1 ALPG FDX1 MACROD1 GALNT12 GCK KMO CA13 SI TH SIRT5 FMO2 UGT2B11 AOX1 CRABP1 UGP2 PLA2G2F ALAD UGT2B17 ARG1 TM7SF2 CTPS2 FUT1 GPAT2 ACADL GADL1 NAGK CKMT2 CPS1 CARNS1 GAMT QPRT SELENOI BDH2 EBP BCKDHB ASNS MAOB TPMT OGT ADH1C XDH HAAO EHHADH CBS

Column: Table1.XLSX-Sheet6-Unnamed_6
Caption: Click here for additional data file
Genes (89): BHMT CERS3 HPGDS FUT2 CHPT1 CA1 TXNRD1 GUSB COQ7 HSD17B1 DLST CSGALNACT1 GPAT4 RBP1 PGM1 TH PIGY OLAH PSAT1 MACROD2 IDO1 UGT2B28 ECHS1 NT5C2 MAOA HSD17B3 GYS1 CYP7A1 ADH4 HMGCL MVK DBT DHFR PGM3 DHODH MTMR4 PGAM1 NOS1 FDXR OPLAH B4GALT3 FDX1 CHDH ODC1 MDH1 NAMPT ACAT2 HSD3B1 FOLH1 GALNT13 PRPS1L1 NME6 ACSS1 UGT2B11 ALDH9A1 HNMT HACD3 AK3 CNDP2 CYCS FBP2 CKB FDFT1 MSMO1 HMBS MT-ND5 CRABP2 ADH5 ADO DPM1 PPCDC COMT GSTA2 UGP2 SIRT6 KYNU HEXA XDH PLA2G12A GMDS ACADM DLD DDC NIT2 FMO5 GLS2 HGD MTR VIM

Column: Table1.XLSX-Sheet6-Unnamed_7
Caption: Click here for additional data file
Genes (85): NME1 AOC1 ACSS2 NT5C1A AK4 UGT1A6 FDXR UAP1 PMVK COMT DLST DLD RBP3 IDS ETHE1 MT-ND6 NAPRT PAOX ABAT GALNT14 GCLC DPM2 MAT2B CEPT1 FOLR1 GYS2 CYP11A1 GLUD1 ADH6 CA6 GFUS CERS6 TXNRD2 CSGALNACT2 CYP27A1 GSTA4 NQO1 GCDH ST3GAL3 OXSM GGT7 GPT2 FAXDC2 POR CKMT1B AKR1B1 OARD1 FUT3 DHFR2 GPAT3 GSTZ1 TECR UGT2B28 CHDH PLA2G12B MRM2 HAAO PRPS2 CYP26A1 ACSL6 NOS2 FDPS ALDH3B1 HMGCS1 MTMR8 PGAM2 ENPP1 FMO3 G6PD PGM2 MDH2 HEXB IDO2 UROS HSD3B2 ITPA NME7 HSD17B2 ACAT1 ADH5 SIRT7 HSD3B1 PTGDS PPOX ACADS

Column: Table1.XLSX-Sheet6-Unnamed_8
Caption: Click here for additional data file
Genes (86): CA7 ENPP3 DPM3 FPGT CYP26B1 NOS3 GPI ACADVL PLA2G10 FMO4 ADH6 GCLM NMRK1 NADK MTMR6 ALDH2 STAR AKR1B10 ACADS GSTO2 ADH7 ALDH3B2 ST3GAL3 UAP1L1 HK3 SRD5A1 HSD17B3 ACMSD HSD3B1 HEXD MAT2A FPGS NT5C1B CTH MCEE PLA2G1B NDUFS1 PGM3 GALNT16 GGPS1 GOT2 AZIN2 GPT ACADM ACSL4 FOLR2 GGCX CYP8B1 SAT1 RDH10 NME2 ACYP1 PARG AK5 PGM1 ACAA2 PRPS1 FAH UROD HADHA GGT6 UGT1A6 TXNRD3 UGT1A4 NSDHL ACSM1 FH PGAM4 SRM CES1 CYP11B1 HMGCS2 FUT9 PECR IDUA PIGL HSD3B2 PTGES MVD CHSY3 MPST KMO MAT1A AGPAT1 CERS1 MTHFR

Column: Table1.XLSX-Sheet6-Unnamed_9
Caption: Click here for additional data file
Genes (88): ALDH1A3 UGT1A4 GNE GSTM4 CYP11B2 HMGCR PGM2 AKR1A1 PIGW UROS CPOX AKR1B10 AGMAT FCSK SCD CYP26C1 OXCT1 ALDH3A2 ACAT1 NT5C AGXT HSD17B7 MTMR7 EHHADH SMOX DNMT1 NMRK2 CERS4 ACYP2 CYP2C19 VKORC1 GGH ACSL1 COASY PPAT INMT ATIC ACADM TYR SMS GALNT15 ST3GAL4 RDH11 H6PD FUT4 HSD3B2 ACSM2A HSD3B1 UGT1A1 AKR1D1 BPGM ECHS1 IDI1 POR PARP1 NADK2 SRD5A2 HK1 CHSY1 AGPAT2 MAT2A PLA2G5 CA12 MAN2C1 ADH7 FPGS PCCA GSS GBA3 GGT1 PHKA1 IDH1 TST NDUFS2 MAT2B OGDHL ARSB KYAT1 ALG1 PTGES2 GLS2 CES2 HADHA NNMT GPT NME3 PLA2G2D NME4

Column: Table1.XLSX-Sheet6-Unnamed_10
Caption: Click here for additional data file
Genes (85): HK2 DNMT3A ALDH3A1 GYS2 PHGDH GALNT18 GSTT2 UGT1A3 DHRS9 GGT5 EHHADH NT5M PGM3 AGXT2 OGDH PLA2G2A PCMT1 PPOX RENBP VKORC1L1 AMD1 GART HMGCS1 SCD5 CYP17A1 MTR SMS ACSM4 ALG2 CA5B PFKL PARP10 ALDH1A1 TKFC PAPSS2 GPLD1 ECHS1 IVD PTS CERS5 OTC GLS HSD3B2 PCCB IDH2 ACSL5 ADPGK HPSE AKR1C4 ALDH1B1 MAN2B1 EBP UGT2A1 AASDHPPT NME1 SRD5A1 CYP2B6 OXCT2 ACSL1 KYAT3 UGT1A1 PHKA2 CHPF AGPAT5 ENOSF1 HADHA SQOR SRD5A3 PTGES3 PLA2G2E SMOX POR GCSH NNT LAP3 IDI2 ODC1 MTMR14 ABO TH NDUFS3 RDH12 FUT7 NME4 AKR1B1

Column: Table1.XLSX-Sheet6-Unnamed_11
Caption: Click here for additional data file
Genes (80): DHCR24 ECHS1 PIGM ASAH1 UGT1A3 HPSE2 GALNTL5 CYP19A1 POR MGAT5B ANPEP BAAT HADH SLC27A5 ALDH1B1 CYP3A5 FABP5 VNN1 STAR DCT ACSM5 AKR1C2 NME3 HPD HK3 ALG11 SRD5A2 PSAT1 GK2 ALDH1A2 ACSL3 AOC3 HSD17B7 FADS2 SRM IDH3A PFAS ALDH7A1 LCLAT1 MMUT NDUFS4 FDPS NT5C3A PARP11 PHKB CHPF2 GLYAT PI4KA GLUL SLC1A3 NME6 ACADSB B4GALT1 PLA2G3 GMPS CA14 GYS1 PFKM UGT2B10 SLC1A4 KYNU HMGCS1 AKR1A1 PEMT PPP1CA DNMT3B HADHB GCDH PLA2G2C NANS HKDC1 UGT2A3 SPR PAPSS1 FECH GGH MAN2B2 GSTT1 RDH5 ASS1

Column: Table1.XLSX-Sheet6-Unnamed_12
Caption: Click here for additional data file
Genes (77): ACSBG1 PHKG1 TDO2 HAO2 UMPS PLA2G4E HSD17B10 GOT1 GLDC TYRP1 PPP1CB UGT1A9 PI4KB RDH8 B4GALT2 IDH3B UGT2B10 SLC1A5 DSE DOT1L PAICS AOC2 AMACR UGT2B17 SGSH LRAT GALNT10 GYG1 NDUFS5 ASAH2 AWAT1 AKR1C3 HMGCS2 ACSL4 CYP1A1 PFKP QDPR GSTA5 VNN2 IDI1 IMPDH1 SEPHS2 SC5D PARP12 ACSM3 B3GALT4 ALDH2 GK ASL STAR ALDH1A3 MBOAT1 ELOVL5 ACAT2 ALDH9A1 HIBCH NT5C3B NANP PLA2G2F ACAD8 CA9 MAT2A HADHA SLC22A13 ALG3 PIGX MANBA COX10 GGPS1 GLUD2 NME1-NME2 GSTM3 SMS PSPH GCK HK1 PNMT

Column: Table1.XLSX-Sheet6-Unnamed_13
Caption: Click here for additional data file
Genes (75): LBR GYG2 GCAT EHHADH B4GALT3 HAO1 CYP11B1 PGD AK9 CHST11 ADSS1 STS PI4K2A GOT2 PLA2G4A NT5C1B-RDH14 RBP1 ACER2 G6PC1 HGSNAT MAT2B AWAT2 PIGV ALDH2 GSTA2 CYP1B1 ACSL5 UGT2B7 ASPA HK2 UGT1A9 ACSBG2 ACAT1 ACOX2 PRMT1 IDH3G NPL COX15 EZH2 GPAM PPP1CC MGST1 ALDH1B1 SLC25A12 UGT2B11 DDC FADS1 ADSL MECR AMD1 ALG9 GLUD1 PARP14 ACACA ALDH3A2 GALNT2 ENGASE DHCR7 PDSS1 BCAT2 MTAP NDUFS6 MBOAT2 ACSM2B PLA2G12A SEPHS1 SLC25A11 MOCS1 PHKG2 MTHFD1 IMPDH2 CA3 RHO B3GAT1 HADHA

Column: Table1.XLSX-Sheet6-Unnamed_14
Caption: Click here for additional data file
Genes (74): UGT2B28 ALAS1 TAT ALDH7A1 ALDH2 RLBP1 ACSL6 ALG12 CHST12 PGLS MMAB SLC25A12 ACER1 AOC1 AGPAT3 PPT1 GALNT3 LIPA ECHS1 CPS1 ALDH3A2 NT5E PDSS2 PAICS MOCS2 SLC25A15 GSTA4 UGT1A10 MRI1 MGST3 HSD17B4 SULT1E1 PARP15 G6PC2 BCAT1 GAMT RBP4 PIGN ACACB NAGLU CMAS MTHFD1L CAT PLA2G12B PI4K2B FUCA1 ACSM6 PSTK ELOVL2 NDUFAB1 CA5A HKDC1 CYP11B2 PNPT1 UGT2B7 CYP21A2 B4GALT4 PPP1CA JMJD7-PLA2G4B SULT2A1 ADSS2 ATIC DBH HNMT PRMT5 GPAT2 MDH1 GBE1 B3GAT2 PPP1R3A HYKK BCO1 NDUFS7 EHHADH

Column: Table1.XLSX-Sheet6-Unnamed_15
Caption: Click here for additional data file
Genes (71): DHDDS PLA2G4B GSTP1 ACSF3 NDUFS8 PFAS AGPAT4 ACOX3 ADSL L2HGDH DPYD ACER3 SULT2A1 GNMT ACSM1 APRT GSTO2 ALDH1B1 RDH10 CD36 GALNS MDH2 SLC25A13 PARP16 FUT9 SEPSECS GALNT1 AKR1D1 ALG6 NMNAT3 SMOX GPAT4 UGT1A8 PHYKPL CHST13 RPE65 CA8 CYP3A4 ALAS2 UGT1A6 ENTPD3 ALDH3A1 PNMT FUCA2 PIGB PYGL PGM1 IL4I1 ALDH9A1 CYB5R1 HMOX1 PIP5K1C G6PC3 CHST10 PFKM MTHFD2 HADH PRMT6 PPP1CB SCP2 CEL APIP LSS MLYCD PLA2G1B UGT1A10 GOT1 PPP1R3B MAOB ECHS1 GRHPR

Column: Table1.XLSX-Sheet6-Unnamed_16
Caption: Click here for additional data file
Genes (68): PPT2 GSTM1 MAOA RDH16 NDUFV1 ENOPH1 SOAT2 ABAT ENTPD8 MAOB PLA2G5 CYB5R3 PGM2 GLB1 GPAT3 RNMT PIP5K1A AGA PARP2 CYP3A43 MTHFD2L ACOT8 PFKP GSTM4 MSMO1 PIPOX ACOX1 ALDH3A2 PYGM DEGS1 OGT COMT CA2 PIGF GOT2 AKR1C4 CHST3 GAD1 HNMT ACSM2A HSD17B8 ACAT2 ALDH7A1 SLC36A4 ALDH2 ALG8 PLA2G4C GNPAT UGT1A5 NMNAT1 HPD UGT1A8 ASPNAT GALNT6 PGP UGT1A4 MPC1 NT5C2 HADH CYP1A1 FUT4 DPYS PPP1R3C HMOX2 NUS1 PPP1CC PPAT DLAT

Column: Table1.XLSX-Sheet6-Unnamed_17
Caption: Click here for additional data file
Genes (68): MAOB ASH1L IL4I1 ACAT1 DLD PIGO SOAT1 ACSM2B MTHFR HADHA STRA6 FUT5 BLVRA PLA2G2A MVD UGT1A5 AGPAT1 ALG10 PARP3 PCCA AGXT GPT2 CA4 SLC5A8 CHST7 GSTM5 GBA1 LCT UGT2B15 OGDH MIF HSD17B10 PYGB ADPRM ALDH9A1 PLA2G4D UGT1A1 PFKL ALDH3B1 ENTPD1 ADI1 FNTA MAOA CYP3A5 NT5C1A EOGT ELOVL1 ALDH3A2 PPP1R3A GSTT2 HSD11B1 NMNAT2 SETDB1 PRPS1 UPB1 GNS PIP5K1B MARS2 DEGS2 CYB5R2 NDUFV2 BAAT GALNT4 PPP1R3D CBR4 CYP1A2 GAD2 RIMKLB

Column: Table1.XLSX-Sheet6-Unnamed_18
Caption: Click here for additional data file
Genes (63): ALG10B AGPAT2 ACAA1 ALDH3B1 PPP1R3E TTR DOT1L HEXA PLPP1 UGT2B15 ABAT PRPS1L1 GALNT9 LALBA SGMS1 NDUFV3 GLUL NT5C1B PLA2G4F GLO1 MVK ACSM3 PIP5KL1 FUT6 SUV39H2 AGL GPT PCCB MGST2 GSTT1 KMT5A TAT CYP2R1 SLC7A5 KYAT3 MAOA ALDH1B1 PLA2G2C PARP4 CYP26A1 GBA2 HSD11B2 GPAA1 CHST15 CANT1 CYB5R5 ALDH3B2 RIMKLA CYP3A7 PPP1R3B UGT1A7 ENPP1 BLVRB AOC3 GADL1 OGDHL HTD2 ELOVL2 FNTB MTR FBP1 POFUT1 UGT1A3

Column: Table1.XLSX-Sheet6-Unnamed_19
Caption: Click here for additional data file
Genes (57): NT5C UGT2A1 FBP2 SGMS2 IL4I1 HEXB OCRL ALDH5A1 PLPP3 UGT1A7 ENPP3 UST NSDHL PPP1R3C MECR PLA2G6 ECHDC1 UGT2B10 AMY1C NAGS CYB5R4 ACSM4 ACAA2 KYAT1 CYP27B1 ENTPD4 MTRR PARP6 ALDH1A3 AOC2 FOLH1 ACOT4 NDUFA1 RCE1 GALNT7 AOC3 FUT7 UGT2B4 CYP7A1 GSTM3 ALDH3B2 POFUT2 PIGK STT3A AKR1C1 ELOVL3 ALDH7A1 PLA2G4E B4GALT1 GRHPR AGPAT5 PC CYP26B1 PRPS2 EHMT2 SHMT2 GSTA1

Column: Table1.XLSX-Sheet6-Unnamed_20
Caption: Click here for additional data file
Genes (56): AADAT PLPP2 ZMPSTE24 PARP8 AMY2A PCK1 SARDH CHST14 MAT1A HMGCS1 ACY1 CYP26C1 PIGS UGT2B4 PPP1R3D ELOVL4 DNMT1 ST3GAL6 AOC2 PLA2G4A INPP5B HADHB GSTM2 HAGH PMVK B4GALT2 ALDH1A3 ALDH9A1 ACOT2 HK3 STT3B MFNG ACSS1 ALDH3A1 UGT2A2 UGT2A3 ASPA PFKFB1 TAF9 CYP7B1 RBKS CYP24A1 NT5M NUDT12 PLB1 LCLAT1 SMPD1 GLDC MGST1 NDUFA2 EHMT1 GALNT8 ENTPD5 UGT1A9 MCEE SHMT1

Column: Table1.XLSX-Sheet6-Unnamed_21
Caption: Click here for additional data file
Genes (56): ALDH3A1 UGT2A2 RGN TPH2 ENTPD6 ALDOA PIGT JMJD7-PLA2G4B LFNG NADSYN1 NDUFA3 GLDC ACOT1 PFKFB2 SC5D ST8SIA1 PPP1R3E NT5C3A PARP9 KMT2A CNDP1 DNMT3A GAD1 PCCA LPIN1 HMGCS2 MBOAT1 MAT2A PLAAT3 ACSS2 AMY1A RPN1 GSTA3 MMUT UGT2B7 ABHD14A-ACY1 MIOX ICMT PCK2 SHMT1 ALDH3B1 UGT2B17 FDX1 HAGHL ELOVL5 SULT1E1 POC1B-GALNT4 MGST3 CARNS1 EXTL2 SMPD2 INPP5E CYP2A13 AMT HK1 GLA

Column: Table1.XLSX-Sheet6-Unnamed_22
Caption: Click here for additional data file
Genes (57): PCYOX1 KMT2D RFNG SHMT2 PTGS1 AMY2B ALDH3B2 PLA2G4B CTPS1 RNF146 FDXR EXTL3 PYGB GAD2 AKR1B1 DNMT3B PIGU RGN MBOAT2 MAT2B NT5C3B GSTP1 CNDP2 HMGCL RPE PFKFB3 RPN2 LPIN3 UGDH ACOT7 ALDOB SOAT1 CARNMT1 UGT2B11 B3GNT2 SMPD3 HSD17B1 GSTO1 SUCLG1 ACSS3 HK2 UGT1A10 FADS2 LDHA NAMPT ALOX15 DLD PCCB CYP2A6 COXFA4 SYNJ1 DPYD AMT C1GALT1 TPH1 ELOVL6 PDHA1

Column: Table1.XLSX-Sheet6-Unnamed_23
Caption: Click here for additional data file
Genes (56): GCSH NT5C1B-RDH14 PLA2G4C PYGL ACOX3 AMY1B HKDC1 CTPS2 HSD17B2 UGT2B28 RPIA CPT1A EXTL1 UGT1A8 HMGCLL1 CARNS1 CYP2A7 SUCLG2 PDHA2 KMT2C HSD11B1 AHCYL2 BAAT MRM2 DAD1 SLC19A1 B4GAT1 CNDP2 LPIN2 PFKFB4 AGPAT3 ALDOC SQLE AKR1B10 ELOVL7 COXFA4L2 PGAP1 ST6GAL1 ABAT TIPARP ALDH1A3 DDC GSTT2B GSTM1 ALDH2 DPYS LDHAL6A SMPD4 CYP1A2 PTGS2 CD38 C1GALT1C1 DLD UGP2 SYNJ2 MCEE

Column: Table1.XLSX-Sheet6-Unnamed_24
Caption: Click here for additional data file
Genes (55): SUCLA2 AHCYL1 B3GNT3 TREH EXT1 AKR1A1 UPB1 HSD17B6 HSD11B2 PDHB HSD17B12 AMDHD2 SLC25A32 PFKM ALDH3A1 PTGES MSRB2 TM7SF2 CNDP1 ACOX1 UGT1A5 BST1 LDHAL6B CYP2B6 GSTM5 DAO PYGM TIGAR CPT1B ALDH3A2 GSTK1 KMT2B TUSC3 ALDH5A1 PLA2G4D BPGM GCSH ST6GAL2 NDUFA5 DGKZ MMUT ENPP7 POLR1A MAOB AGPAT4 OXCT1 UGT1A6 PIGZ GCNT1 TNKS PIK3CA TALDO1 CYP2C8 NT5E SAT2

Column: Table1.XLSX-Sheet6-Unnamed_25
Caption: Click here for additional data file
Genes (51): DGKD GCNT3 HACD2 UGT1A4 HSD17B1 ACAA1 CYP2C18 OXCT2 CPT2 PGM1 CRYL1 B3GLCT HPGDS GNPNAT1 LDHB ALDH6A1 PFKP SLC46A1 CERK PIGG MGST2 GLUD2 MAOA MSRB3 PLA2G4F PIK3CD POLR1B HSD17B7 TNKS2 CYP2C9 PTGES2 ALDH1B1 ADH1A DLAT UGT2B15 KHK DDOST KMT2E SDHA NDUFA6 AHCY NADK EXT2 PNP HYI PLPP1 TKT B3GNT4 AGXT2 HIBCH SAT1

Column: Table1.XLSX-Sheet6-Unnamed_26
Caption: Click here for additional data file
Genes (49): HSD17B12 CYP2C19 PFKL PTGES3 AACS ADH1B GCNT4 PLA2G6 BCAT2 TKTL1 MTAP HSD17B8 ALDH1L2 NDST1 GSTA1 GLYCTK DGKI GATM NDUFA7 DLD PLPP3 LDHAL6A EPHX1 HADHA ALDH2 UGT1A7 LDHC CRAT GLUD1 PGM2 PIK3CB ZC3HAV1 SORD SDHB UGT1A1 PLPP1 ALDH7A1 GCNT2 DOLPP1 GNPDA1 NADK2 POLR1H MAOB RPE HIBADH HACD1 POGLUT1 NSD1 HPRT1

Column: Table1.XLSX-Sheet6-Unnamed_27
Caption: Click here for additional data file
Genes (49): HSD17B12 ST3GAL1 MAOA LDHD UGT1A3 CYP2J2 EHHADH HSD17B2 BCAT1 ATIC GAMT NNT PLPP3 CYP2C8 ALDH3A2 CROT ALDH9A1 CYP2B6 MOGS NDUFA8 GXYLT1 RPEL1 LDHAL6B SDHC MTFMT ALDH6A1 MGAM HK3 HACD4 DGKA NSD2 BDH1 NDST2 GNPDA2 GSTM2 POLR1F UGT2B4 ALDH4A1 PLPP2 HOGA1 PIK3CG TKTL2 AKR1B1 ENO1 A3GALT2 ADH1C CBR1 PLB1 IMPDH1

Column: Table1.XLSX-Sheet6-Unnamed_28
Caption: Click here for additional data file
Genes (47): DGKE CYP2E1 B3GALNT1 POLR1E GLYCTK LPIN1 ECHS1 HSD17B3 GSTA3 MDH1 NOS1 GXYLT2 ENO2 CYP2C9 ALDH1B1 NDST3 NDUFA9 HK1 XYLB BDH2 CBR3 MTHFR AFMID CHDH GANAB LDHA PLPP2 SDHD CYP1A1 AKR1B10 PLAAT3 NNMT IMPDH2 ST3GAL2 ALDH2 AGXT2 UGT2A2 HACD3 UGT2B10 SULT2A1 FTCD GFPT2 PTEN MGAM2 GLUL ADH7 NSD3

Column: Table1.XLSX-Sheet6-Unnamed_29
Caption: Click here for additional data file
Genes (43): GBGT1 ETFA SETD1B IDNK GART CYP1A2 MDH2 ALDOC PRXL2B HK2 ALDH3A2 DGKB LDHB LPCAT4 AOX1 HSD17B6 POLR2A ST6GALNAC1 INPP5D GAA ENO3 MTR NDST4 SGPP1 GFPT1 ALDH7A1 GCLC TECR CAD GSTO1 COLGALT1 LPIN3 SUCLA2 CYP3A4 GUSB ACADM MAN1B1 ADH4 UGT1A9 NME6 NOS2 AKR1B1 NDUFA10

Column: Table1.XLSX-Sheet6-Unnamed_30
Caption: Click here for additional data file
Genes (44): ALDH1B1 GANC GLS2 BHMT HKDC1 ME1 ETFB CYP2A6 ALDH9A1 B3GNT6 NME7 CYP3A5 GCLM LDHC CYP3A43 AKR1B10 COLGALT2 NOS3 A4GALT GSTT2B TBXAS1 CYP3A4 POLR2B ACOT4 NDUFAB1 DGKH RPEL1 UGT2B7 ENPP6 INPPL1 MTFMT GLCE LPIN2 SGPP2 MAN1A2 ADH5 HSD17B7 MTRR MLYCD SETD1A ALDOA FBP1 SUCLG1 UXS1

Column: Table1.XLSX-Sheet6-Unnamed_31
Caption: Click here for additional data file
Genes (42): DGKG DMGDH FBP2 GSTK1 CYP3A7 AOX1 ADH6 ENPP2 ALDOB ARG2 ACAT2 NDUFA11 GSS GLS PLOD3 SPHK1 MTHFS HS2ST1 CYP2E1 CDA HSD17B8 SETD2 ACOT2 SUCLG2 GLA B4GALT5 GCK MAN1C1 SI NME2 DCXR ALDH7A1 UGT1A10 PTGDS ME2 DGKZ NNMT ETFDH ALDH6A1 PIK3C2G POLR2C CYP3A5

Column: Table1.XLSX-Sheet6-Unnamed_32
Caption: Click here for additional data file
Genes (37): CYP2F1 DGKQ PIK3C2A TPO ACOT1 ACAT1 NME4 ARG1 PIPOX ASMT HPGDS SETD3 TPI1 NDUFA12 SORD ME3 CYP3A7-CYP3A51P CDO1 DGKD CYP3A7 MAN1A1 HADH ALDH9A1 TYMS UGT1A8 POLR2D GPI SPHK2 CPS1 PCMT1 HSD3B1 HEXA G6PC1 TYMP TMEM86B HS6ST1 PDHX

Column: Table1.XLSX-Sheet6-Unnamed_33
Caption: Click here for additional data file
Genes (36): SETD7 NME1 PEMT ACOT7 NDUFA13 CYP4A11 PC DGKI SARDH AOX1 MGAT1 AANAT HEXB GFPT2 POLR2E HSD3B2 DHDH DPYD DGKK DHFR2 ADH1A CYP2E1 PLD1 PIK3C2B TKFC NAT8 AKR1C3 HS6ST2 SGPL1 PGM1 GOT1 HADHA UGT1A5 G6PC2 CYP2S1 OAT

Column: Table1.XLSX-Sheet6-Unnamed_34
Caption: Click here for additional data file
Genes (34): AKR1C1 ALDH2 GFPT1 DGKA PCK1 GOT2 POLR2F ACSF3 CYP1A1 POR KMT5A PNMT NAGA NME3 CYP3A4 NDUFB1 CYP4A22 CHPT1 DPYS GALM MAN2A1 G6PC3 UGCG ADH1B HADHB PTGIS FAHD1 PLD2 UGT2B15 PYCR3 GNMT HS6ST3 INPP4A PGM2

Column: Table1.XLSX-Sheet6-Unnamed_35
Caption: Click here for additional data file
Genes (36): ALDH3A2 ALOX5 SRD5A1 UGT1A7 PCK2 DGAT1 HSD17B10 ABAT ST3GAL1 MIF GSR DGKE UGP2 GAPDH GALM PLD3 NDUFB2 PYCR2 CBS GBA1 INPP4B NME1-NME2 CYP1B1 POLR2G PRMT1 PGM2L1 DHDH UPB1 PPAT MPST SETDB1 MAN2A2 HS3ST1 CYP1A2 CEPT1 ADH1C

Column: Table1.XLSX-Sheet6-Unnamed_36
Caption: Click here for additional data file
Genes (33): NDUFB3 UGDH CYP2A6 PLD4 SETDB2 CYP19A1 PIKFYVE GAPDHS DGKB DHRS3 AGXT2 MGAT2 HS3ST2 GAPDH GBA2 AK9 PYCR1 SRD5A2 PDHA1 UGT2B4 TST GPI CYP2A13 POLR2H ADH7 PLD1 ST3GAL2 CYP1B1 ALDH1B1 PEX11G LTA4H PRMT2 IDH1

Column: Table1.XLSX-Sheet6-Unnamed_37
Caption: Click here for additional data file
Genes (32): PRODH DGKH CTH UGT8 ENTPD3 GAPDHS UGT2A2 LDHAL6A NDUFB4 CYP4F2 GALK1 B4GALT6 PIP4K2C SRD5A3 FUT8 IDH2 CYP7A1 PLD2 PRMT3 POLR2I GCK SETMAR MCCC1 PEX13 ADH4 PDHA2 DHRS4 CYP2D6 B4GALNT1 HS3ST3B1 INMT UPP2

Column: Table1.XLSX-Sheet6-Unnamed_38
Caption: Click here for additional data file
Genes (32): LDHAL6B GAL3ST1 MCCC2 B4GALT1 SUV39H1 POLR2L DHRS4L2 GUSB HS3ST3A1 STAR PLD3 HSD11B1 IL4I1 SDS NDUFB5 CYP4F3 ALDH4A1 PIP4K2A UPP1 B3GALT4 PDHB GALT DGKG PGD GCK PRMT5 ADH5 UGT2A1 ENTPD8 GLB1 PEX14 GPI

Column: Table1.XLSX-Sheet6-Unnamed_39
Caption: Click here for additional data file
Genes (32): GOT1 HK1 POLR2J SLC25A20 NDUFB6 GALE STS CBR1 HCCS UGT2A3 PIP4K2B AUH PRMT6 ST8SIA5 LDHA PLD4 HS3ST5 UGT8 SDSL DHRS9 ALDH18A1 LTC4S SUV39H2 LPCAT2 UCK1 B4GALT2 DGKQ PDHX AOC1 G6PD ENTPD1 ADH6

Column: Table1.XLSX-Sheet6-Unnamed_40
Caption: Click here for additional data file
Genes (32): B4GALT3 LCAT ST3GAL5 SULT1E1 CP ACAT2 DGKK POLR2J3 TXNDC12 HK2 PDK1 CANT1 CBR3 GALC LPCAT1 PMM2 LDHB SRR B4GALT1 UCK2 GOT2 PLCB1 GGT1 NDUFB7 ALDH3B1 PRMT7 UGT2B17 CAT HMGCL LAP3 DNAJB11 KMT5C

Column: Table1.XLSX-Sheet6-Unnamed_41
Caption: Click here for additional data file
Genes (30): HEPH LDHC UGT2B11 SULT2B1 HK3 SLC33A1 ENTPD4 PMM1 PLCB2 NDUFB8 ERP29 ACAA1 PAFAH1B1 GGT5 GPI ALDH3B2 GAL3ST1 UCKL1 GPX6 FUT8 P4HA2 POLR2J2 ST6GAL1 PDK2 DGAT1 HMGCLL1 KMT5B UGT2A1 PLA2G10 RNMT

Column: Table1.XLSX-Sheet6-Unnamed_42
Caption: Click here for additional data file
Genes (30): MDH1 EHHADH NDUFB9 ARSA PAFAH1B2 DGAT2 GPX7 GPX6 B4GALT2 UGT1A1 HK1 P4HA3 UGT2B28 ALDH1A3 HSP90B1 SETD7 ST6GAL2 PLCB3 HKDC1 PLA2G2D FXN ENTPD5 TK2 UGT2A3 PDK3 POLR2K EZH1 GMPPB ST6GALNAC3 OXCT1

Column: Table1.XLSX-Sheet6-Unnamed_43
Caption: Click here for additional data file
Genes (29): ENTPD6 NEU1 PLA2G2E B4GALT3 PDK4 UGT1A6 MOGAT3 NDUFB10 PLCB4 HSPA5 UGT2B17 MGAT3 P4HA1 GPX7 ACOX3 ALDH3A1 EZH2 GPX2 POLR3A PAFAH1B3 SETDB1 ST6GALNAC4 TK1 HK2 UGT1A10 MDH2 LDHA GMPPA OXCT2

Column: Table1.XLSX-Sheet6-Unnamed_44
Caption: Click here for additional data file
Genes (29): UMPS GPX2 NDUFB11 HYOU1 UGT2B11 POLR3B PRDM2 PRODH2 ACOX1 MAOB LDHAL6A HK3 SDS NEU3 MGAT4A NUDT16 PLA2G7 LIPG UGT1A3 PDP1 ST6GALNAC5 PLA2G3 GPX3 SHMT1 AACS GMDS B3GNT2 UGT1A4 PLCD1

Column: Table1.XLSX-Sheet6-Unnamed_45
Caption: Click here for additional data file
Genes (29): ACADSB NEU4 MPI HKDC1 PAFAH2 GPX3 LRAT MAOA GPX1 UGT1A1 ACAT2 NAT2 LIPC GOT1 MGAT4B PRDM6 PLCD3 UGT2B28 B4GAT1 SMS ITPA SDSL ST6GALNAC6 PDP2 UGT1A4 PLA2G2F POLR3C LDHAL6B NDUFC1

Column: Table1.XLSX-Sheet6-Unnamed_46
Caption: Click here for additional data file
Genes (27): PLA2G12A PDIA2 GPX1 NEU2 UGT1A6 SMYD2 LDHB PRDM9 CHST6 GPX5 AOX1 NDUFC2 XDH UGT1A5 FCSK PKLR CEL POLR3D LDHA NAT1 GCDH ACAT1 PLCD4 GLB1 MGAT4D GOT2 UGT1A3
